Paper: PMC7165040
Source: Rummagene, which extracts columns of genes from supplementary tables. Genes are given as human symbols even where the study used another organism, and not in the table's order.

Column: 41380_2019_540_MOESM9_ESM.xlsx-ADHD-GENE; 41380_2019_540_MOESM9_ESM.xlsx-BMI-GENE; 41380_2019_540_MOESM9_ESM.xlsx-Crohn_s_disease-GENE; 41380_2019_540_MOESM9_ESM.xlsx-Dermatitis-GENE; 41380_2019_540_MOESM9_ESM.xlsx-Rheumatoid_arthritis-GENE; and 10 more
Caption: association and 18 additional genes showed signs of suggestive association (p < 0.001) (Table S**4**)  Supplementary Table 4
Genes (20): ADAMTS17, ARTN, CD40, CNMD, CTNNB1, DCD, EPHA4, GSN, HLA-DPB1, HP, MAN2B1, MANBA, MAST2, MST1, P3H1, P4HTM, PTP4A2, SIRPB1, SLC7A7, VIM

Column: 41380_2019_540_MOESM9_ESM.xlsx-CHD-GENE; 41380_2019_540_MOESM9_ESM.xlsx-Asthma-GENE; 41380_2019_540_MOESM9_ESM.xlsx-Cigarettes_per_day-GENE; 41380_2019_540_MOESM9_ESM.xlsx-Epilepsy-GENE
Caption: association and 18 additional genes showed signs of suggestive association (p < 0.001) (Table S**4**)  Supplementary Table 4
Genes (19): ADAMTS17, ARTN, CD40, CNMD, CTNNB1, DCD, EPHA4, GSN, HLA-DPB1, HP, MAN2B1, MANBA, MAST2, MST1, P3H1, P4HTM, PTP4A2, SIRPB1, VIM

Column: 41380_2019_Article_540.nxml--Target_gene
Caption: ADHD, four loci on chromosomes one, three, four and twelve showed significant association (Table **3**)  The druggable genes located within the three loci significantly associated with ADHDST3GAL3KDM4APTPRFTIE1MPLSLC6A9ARTNMANBAKCNH3
Genes (24): ADRA1A, ADRA1B, ADRA1D, ADRA2A, ADRA2B, CARTPT, CHRM1, CHRM2, CYP2D6, DRD2, HRH1, HTR1B, HTR1D, HTR2A, HTR6, HTR7, NISCH, NPY1R, OPRM1, SLC18A2, SLC6A2, SLC6A3, SLC6A4, TAAR1

Column: 41380_2019_Article_540.nxml--Gene
Genes (9): ARTN, KCNH3, KDM4A, MANBA, MPL, PTPRF, SLC6A9, ST3GAL3, TIE1

Column: 41380_2019_540_MOESM8_ESM.xlsx-Sheet1-Unnamed_0
Caption: For the co-morbidities, the most significant association was noted between ITPR**3**  Supplementary Table 3
Genes (383): ABCA12, ABCC8, ABL1, ACP1, ACP2, ACTN2, ADAMTS15, ADAMTS17, ADAMTS9, ADCY5, ADGRL1, AGTR1, ALDH16A1, ALDH2, ALDH7A1, AMPD2, ANTXR2, ARSA, ARTN, ATP1A3, ATP1B1, ATP4A, ATP4B, AURKA, AZGP1, AZIN1, BACE1, BACE2, BCL2L10, BDNF, BMPR1B, BMPR2, BPIFA2, BPIFB1, BRCA1, BRD3, BTD, BTN3A3, C1QB, C1QTNF9, C3, C9, CA14, CACNA1D, CACNA1E, CACNA2D1, CACNB2, CACNG1, CALM1, CAMK1G, CAMK2G, CAMK4, CAMKV, CAPZA2, CATSPER2, CATSPER4, CCR4, CD160, CD209, CD247, CD300LG, CD34, CD40, CD48, CDC25B, CDK5, CDK8, CEL, CELSR2, CGREF1, CHRDL2, CHRM2, CHRM3, CHRNB2, CHST10, CHST4, CHUK, CLPS, CLU, CNMD, CNTF, COL19A1, COL2A1, COL4A4, COL5A1, CRHR1, CRIM1, CSNK1G2, CSPG5, CTNNB1, CXCR4, CYP1B1, CYP20A1, CYP26C1, CYP4V2, CYP4Z1, DAG1, DAGLA, DCLK1, DCLK2, DERL1, DNASE1, DPP10, DSTYK, ECM1, EDAR, EDEM2, EFNA5, EMILIN1, EPAS1, EPHA1, ERBB3, ERBIN, ERP29, ESRRG, ETNPPL, EXTL2, FARS2, FBLN7, FGB, FGF17, FGF5, FGFR1, FKBP4, FKBP6, FLRT1, FOLH1, FST, FURIN, FYN, GABBR2, GABRB1, GABRR3, GALNT2, GANC, GGTLC1, GHR, GLRA1, GNS, GPC1, GPC2, GPM6A, GPR135, GPR19, GPX5, GPX6, GRIA1, GRID2, GRIK5, GRK4, GRM2, GRM4, GSTA2, GSTA3, GSTZ1, GUCY1A1, H1-1, H1-5, HABP2, HAO1, HASPIN, HCN1, HDAC1, HDAC4, HEXA, HILPDA, HPGD, HTN3, HTR2B, HTR3A, HTR3B, HTR6, HTRA1, HYAL1, HYAL3, ICOS, IFIT1, IGF1R, IL10, IL17RA, IL18BP, IL19, IL2, IL20, IMPDH2, INHBA, ITGA1, ITGA2, ITGAE, ITGB8, ITPR3, JAK3, KAT2B, KBTBD12, KCNA2, KCNA6, KCNH3, KCNJ13, KCNJ3, KCNJ6, KCNK18, KCNK2, KDM1B, KDM4A, KHK, KLHL20, KLHL29, KLHL33, LAMB2, LAMP3, LATS1, LCN2, LILRB5, LIPA, LIPK, LIPN, LNPEP, LPAR5, LPAR6, LPL, LRTOMT, LUM, LY96, LYG1, LYG2, MAK, MAN2B1, MANBA, MAP2K1, MAP3K2, MAP3K20, MAP4K2, MAPKAPK5, MAPT, MASP1, MEP1B, MET, MFAP2, MLN, MME, MMEL1, MMP24, MPL, MRGPRF, MST1, MST1R, MYO3B, NCAN, NCR2, NDNF, NELL1, NFKB1, NIM1K, NPC1L1, NPR1, NPTN, NPY1R, NR2E3, NXPH3, OLFM4, OLFML1, OPRD1, OR11A1, OR2B11, OSTN, OTOL1, OVCH2, P3H1, P4HTM, PAEP, PCDHB10, PCSK7, PDE10A, PDE11A, PDE1C, PDE4D, PDE7A, PDGFRA, PDGFRL, PDZD2, PEAK1, PENK, PHOSPHO1, PKD2L1, PLA2G2E, PLA2R1, PLBD1, PLCG2, PNLIP, POMC, PPARD, PPIL4, PPM1B, PRG2, PRKACA, PRKCD, PRKCQ, PRKD1, PRKD2, PRKG1, PRKG2, PSENEN, PSMB6, PTAFR, PTGDR, PTH2R, PTN, PTPN1, PTPN11, PTPRF, PTPRG, PTPRJ, PXDN, PYGM, RAD51, RB1, RGS4, RHCE, RPN2, RPS6KA1, RPS6KA5, RXRB, S1PR1, SAA1, SCG5, SCN2A, SECTM1, SEMA3F, SERPINB11, SIDT2, SIRPB1, SLC12A7, SLC13A1, SLC19A1, SLC22A5, SLC34A2, SLC39A5, SLC5A1, SLC6A20, SLC6A9, SLC7A7, SLC9A3, SLCO4A1, SLIT1, SNRK, SPACA3, SPARC, SPOCK1, SRPK2, SSTR1, ST3GAL3, STK32A, STK32C, STK39, STYK1, TAFA5, TARS1, TFPI2, TG, THRB, TIE1, TIMP3, TNKS, TPCN1, TRHR, TRPM7, TRPM8, TSSK1B, TTBK2, TTL, TUFT1, TULP1, UGT2B11, ULK4, VAMP8, VPREB1, VWA2, VWC2, WFIKKN1, WNT3, WNT4, WNT9B, XCL2

Column: 41380_2019_540_MOESM8_ESM.xlsx-Sheet1-Unnamed_1
Caption: For the co-morbidities, the most significant association was noted between ITPR**3**  Supplementary Table 3
Genes (383): ABCA12, ABCC8, ABL1, ACP1, ACP2, ACTN2, ADAMTS15, ADAMTS17, ADAMTS9, ADCY5, ADGRL1, AGTR1, ALDH16A1, ALDH2, ALDH7A1, AMPD2, ANTXR2, ARSA, ARTN, ATP1A3, ATP1B1, ATP4A, ATP4B, AURKA, AZGP1, AZIN1, BACE1, BACE2, BCL2L10, BDNF, BMPR1B, BMPR2, BPIFA2, BPIFB1, BRCA1, BRD3, BTD, BTN3A3, C1QB, C1QTNF9, C3, C9, CA14, CACNA1D, CACNA1E, CACNA2D1, CACNB2, CACNG1, CALM1, CAMK1G, CAMK2G, CAMK4, CAMKV, CAPZA2, CATSPER2, CATSPER4, CCR4, CD160, CD209, CD247, CD300LG, CD34, CD40, CD48, CDC25B, CDK5, CDK8, CEL, CELSR2, CGREF1, CHRDL2, CHRM2, CHRM3, CHRNB2, CHST10, CHST4, CHUK, CLPS, CLU, CNMD, CNTF, COL19A1, COL2A1, COL4A4, COL5A1, CRHR1, CRIM1, CSNK1G2, CSPG5, CTNNB1, CXCR4, CYP1B1, CYP20A1, CYP26C1, CYP4V2, CYP4Z1, DAG1, DAGLA, DCLK1, DCLK2, DERL1, DNASE1, DPP10, DSTYK, ECM1, EDAR, EDEM2, EFNA5, EMILIN1, EPAS1, EPHA1, ERBB3, ERBIN, ERP29, ESRRG, ETNPPL, EXTL2, FARS2, FBLN7, FGB, FGF17, FGF5, FGFR1, FKBP4, FKBP6, FLRT1, FOLH1, FST, FURIN, FYN, GABBR2, GABRB1, GABRR3, GALNT2, GANC, GGTLC1, GHR, GLRA1, GNS, GPC1, GPC2, GPM6A, GPR135, GPR19, GPX5, GPX6, GRIA1, GRID2, GRIK5, GRK4, GRM2, GRM4, GSTA2, GSTA3, GSTZ1, GUCY1A1, H1-1, H1-5, HABP2, HAO1, HASPIN, HCN1, HDAC1, HDAC4, HEXA, HILPDA, HPGD, HTN3, HTR2B, HTR3A, HTR3B, HTR6, HTRA1, HYAL1, HYAL3, ICOS, IFIT1, IGF1R, IL10, IL17RA, IL18BP, IL19, IL2, IL20, IMPDH2, INHBA, ITGA1, ITGA2, ITGAE, ITGB8, ITPR3, JAK3, KAT2B, KBTBD12, KCNA2, KCNA6, KCNH3, KCNJ13, KCNJ3, KCNJ6, KCNK18, KCNK2, KDM1B, KDM4A, KHK, KLHL20, KLHL29, KLHL33, LAMB2, LAMP3, LATS1, LCN2, LILRB5, LIPA, LIPK, LIPN, LNPEP, LPAR5, LPAR6, LPL, LRRC51, LUM, LY96, LYG1, LYG2, MAK, MAN2B1, MANBA, MAP2K1, MAP3K2, MAP3K20, MAP4K2, MAPKAPK5, MAPT, MASP1, MEP1B, MET, MFAP2, MLN, MME, MMEL1, MMP24, MPL, MRGPRF, MST1, MST1R, MYO3B, NCAN, NCR2, NDNF, NELL1, NFKB1, NIM1K, NPC1L1, NPR1, NPTN, NPY1R, NXPH3, OLFM4, OLFML1, OPRD1, OR11A1, OR2B11, OSTN, OTOL1, OVCH2, P3H1, P4HTM, PAEP, PCDHB10, PCSK7, PDE10A, PDE11A, PDE1C, PDE4D, PDE7A, PDGFRA, PDGFRL, PDZD2, PEAK1, PENK, PHOSPHO1, PKD2L1, PLA2G2E, PLA2R1, PLBD1, PLCG2, PNLIP, POMC, PPARD, PPIL4, PPM1B, PRG2, PRKACA, PRKCD, PRKCQ, PRKD1, PRKD2, PRKG1, PRKG2, PSENEN, PSMB6, PTAFR, PTGDR, PTH2R, PTN, PTPN1, PTPN11, PTPRF, PTPRG, PTPRJ, PXDN, PYGM, RAD51, RB1, RGS4, RHCE, RPN2, RPS6KA1, RPS6KA5, RXRB, S1PR1, SAA1, SCG5, SCN2A, SECTM1, SEMA3F, SERPINB11, SIDT2, SIRPB1, SLC12A7, SLC13A1, SLC19A1, SLC22A5, SLC34A2, SLC39A5, SLC5A1, SLC6A20, SLC6A9, SLC7A7, SLC9A3, SLCO4A1, SLIT1, SNRK, SPACA3, SPARC, SPOCK1, SRPK2, SSTR1, ST3GAL3, STK32A, STK32C, STK39, STYK1, TAFA5, TARS1, TFPI2, TG, THRB, TIE1, TIMP3, TNKS, TPCN1, TRHR, TRPM7, TRPM8, TSSK1B, TTBK2, TTL, TUBB8B, TUFT1, TULP1, UGT2B11, ULK4, VAMP8, VPREB1, VWA2, VWC2, WFIKKN1, WNT3, WNT4, WNT9B, XCL2

Column: 41380_2019_540_MOESM6_ESM.xlsx-Sheet1-Unnamed_0
Caption: association with ADHD (Table 2). For co-morbid conditions, several significant associations were noted (Table S**1**)  Supplementary Table 1
Genes (23): ADRA1A, ADRA1B, ADRA1D, ADRA2A, ADRA2B, CHRM1, CHRM2, CYP2D6, DRD2, HRH1, HTR1B, HTR1D, HTR2A, HTR6, HTR7, NISCH, NPY1R, OPRM1, SLC18A2, SLC6A2, SLC6A3, SLC6A4, TAAR1
